Paper: PMC8711172
Source: Rummagene, which extracts columns of genes from supplementary tables. Genes are given as human symbols even where the study used another organism, and not in the table's order.

Column: main.nxml--Item
Caption: ask about the causes, symptoms, and preventive measures for the transmission of this disease (**Table 2**)  Profile of medical students’ knowledge toward COVID-19Freq (n)K1K2K3K4K5K6K7K8K9K10K11K12K13K14K15K16K17K18
Genes (12): KRT7 KRT15 KRT1 KRT3 KRT10 KRT14 KRT9 KRT4 KRT16 KRT18 KRT5 KRT17
